Paper: PMC12133451
Source: Rummagene, which extracts columns of genes from supplementary tables. Genes are given as human symbols even where the study used another organism, and not in the table's order.

Column: v1.xml-Table_1-Humanhomolog
Genes (8): PLEKHG6 XRN2 PATJ MSH4 CYP2D6 PHF14 SPEN STOM
